Source: Rummagene, which extracts columns of genes from supplementary tables. Genes are given as human symbols even where the study used another organism, and not in the table's order.

Genes (72): ABHD12 ACAA2 ACAT1 AIFM1 ALDH6A1 APMAP ATP1A1 ATP5F1B BLVRA CANX CD36 CD58 CD81 CLGN CRELD1 CTNND1 DLAT DNAJC5 ECE1 EPHX1 ERGIC3 ERP44 FASN GALNT1 GLG1 GNA11 GNA13 GNAI1 GNAS H2AC8 HSD17B1 IDH2 IGSF8 IMMT LMAN1 LSR M6PR MAN1B1 MBLAC2 MLEC MMP14 MYOF NNT OAT PGK1 PHB1 PI4K2A PLOD1 PLSCR2 PLSCR3 PLXNB2 PRAF2 PRDX6 PTBP1 QTGAL RAP2A ROR2 RPN2 SCAMP2 SCAMP3 SCARB2 SCCPDH SERPINH1 SIGMAR1 SLC44A1 SORT1 STRA6 TMX1 TMX3 TMX4 TUFM VAMP3
Column: ijms-22-11757.nxml--ID
Caption: potentially palmitoyl-proteins correspond to 84 proteins with unique identifiers (IDs), which are reported in **Table 1**  List of palmitoylated proteins identified from bovine follicular cellsABHD12ACAA2ACAT1AIFM1ALDH6A1APMAPATP1A1ATP5F1BB3GNTL1BLVRACANXCD36CD58CD81CKAP4CLGNCRELD1CTNND1DCDDLATDNAJC5ECE1EPHX1ERGIC3ERP44FASNGALNT1GLG1GNA11GNA13GNAI1GNASH2AC8HSD17B1IDH2IGSF8IMMTITGA6LDHCLMAN1LSRM6PRMAN1B1MBLAC2MLECMMP14MYOFNNTOATPGK1PHBPI4K2APLOD1PLSCR2PLSCR3PLXNB2PRAF2PRDX6PRR9PTBP1PTGFRNRAP2AROR2RPN2S100A8S100A9SCAMP2SCAMP3SCARB2SCCPDHSELENBP1SERPINH1SIGMAR1SLC44A1SORT1STRA6TMX1TMX3TMX4TRFCTUBB4BTUFMVAMP3VIM

Paper: PMC8583988
